Paper: PMC13710226
Source: Rummagene, which extracts columns of genes from supplementary tables. Genes are given as human symbols even where the study used another organism, and not in the table's order.

Column: DataSheet1.csv--Supplementary_Table_1_Differential_expression_of_lysosomal_genes; DataSheet1.csv--Unnamed_7
Genes (120): ABCA2 ABCB9 ACP2 ACP5 AGA AP1B1 AP1G1 AP1M1 AP1M2 AP1S1 AP1S2 AP1S3 AP3B1 AP3B2 AP3D1 AP3M1 AP3M2 AP3S1 AP3S2 AP4B1 AP4E1 AP4M1 AP4S1 ARSA ARSB ARSG ASAH1 ATP6AP1 ATP6V0A1 ATP6V0A2 ATP6V0A4 ATP6V0B ATP6V0C ATP6V0D1 ATP6V0D2 ATP6V1H CD164 CD63 CD68 CLN3 CLN5 CLTA CLTB CLTC CLTCL1 CTNS CTSA CTSB CTSC CTSD CTSE CTSF CTSG CTSH CTSK CTSL CTSO CTSS CTSV CTSW CTSZ DNASE2 DNASE2B ENTPD4 FUCA1 GAA GALC GALNS GBA1 GGA1 GGA2 GGA3 GLA GLB1 GM2A GNPTAB GNPTG GNS GUSB HEXA HEXB HGSNAT HYAL1 IDS IDUA IGF2R LAMP1 LAMP2 LAMP3 LAPTM4A LAPTM4B LAPTM5 LGMN LIPA M6PR MAN2B1 MANBA MCOLN1 MFSD8 NAGA NAGLU NAPSA NEU1 NPC1 NPC2 PLA2G15 PPT1 PPT2 PSAP PSAPL1 SCARB2 SGSH SLC11A1 SLC11A2 SLC17A5 SMPD1 SORT1 SUMF1 TCIRG1 TPP1
